Paper: PMC10759240
Gene lists read by software from the paper's tables and supplementary files (Rummagene). Names were converted to human gene symbols, whatever the organism studied; row order is not kept.

Column: Table1.xlsx-Sup_Tab_2-Unnamed_0
Caption: Click here for additional data file
Genes (900): CISD1, BOLA2, MLST8, COX5B, TMUB1, ACAP2, TTC7B, ATP6V0A1, MCFD2, ACSL3, SPCS3, RAB9A, FA2H, RPS15, MGST1, VAT1, DOCK1, MTMR12, BZW2, STT3A, LTF, KRTCAP2, TXNDC11, SLC49A3, ZC3HAV1, FBP1, GNAI2, RAP1B, SLC25A10, ATP13A1, ADSS2, ATG4C, RASA2, TBC1D24, BTF3, QDPR, LYZ, HSD17B7, CLSTN3, ESYT1, PLBD1, NENF, TMEM125, NCKAP1, PI4KA, RPL10A, PALS1, ZFYVE21, IL6ST, TAP2, TKT, TBC1D15, WDFY1, ATL3, ALG12, ASPH, CTNNA1, ACOX3, ACACB, KIAA2013, RALB, PARK7, FRK, ALDH3A2, ACOX1, CANX, COPB1, RNF170, OSBPL10, TMEM14C, HVCN1, IMPACT, BNIP1, S100A9, TPM1, MPDU1, RPS6KA3, PTPRF, SERPINB6, SAA4, CSN3, C6orf120, SACM1L, RPL22, RAB11B, SRPRB, G3BP1, MAPRE2, LAMP1, UBE4A, DDR1, SLC25A4, LPCAT1, EPHX4, TPD52L2, KIF5B, ATP13A4, TBC1D10A, SSR4, CNP, PRKAA2, RAP1A, GNAI1, GSS, POMGNT2, LANCL1, GPAT4, NFXL1, SLC30A7, TPI1, RUSF1, SYTL1, PIP4K2B, MYO1C, EMC1, STIP1, ADGRE5, S100A1, PEX11G, COPB2, SLC28A3, ERP44, PTEN, ABHD16A, PFN1, TMX1, RPS18, OSBPL1A, ANO10, PRKCI, SYK, DUSP22, MICALL1, CTNND1, RPL30, PROS1, RAB1B, RHOT2, CA6, SDF2L1, CEPT1, LAP3, CDS2, PIGO, ELOVL1, SEC63, RPS24, UBE3B, ALG10B, NEK7, DPM1, PGS1, WDR91, UQCRC1, SLC9A1, MYO1D, SLC7A1, TMC5, VPS28, TMEM134, NDUFB9, SLC52A2, PSMA3, RPS3A, CD59, GPX4, BSCL2, LNPK, TSG101, PIP5K1C, LBP, RPS10, FAF2, CAST, PSMB4, MTPN, TIRAP, MYL6, MGRN1, STEAP2, TGFBR2, TMEM53, SSR1, LDAF1, RPL5, SPTAN1, B2M, EDEM3, ARL15, SDF2, DDT, TNFRSF1A, RAB2A, VAC14, PSME1, STXBP2, SARAF, HSD3B7, PBXIP1, PTRH2, CLPTM1L, MFGE8, PLP2, STIM2, PLAA, IQGAP2, CYP20A1, INPPL1, USP33, SPTLC1, PKN2, CAMK2D, LRG1, PTDSS2, OAS1, TMED1, INPP5A, PEX26, SERPINA3, SNX4, CCNY, PNKD, ABHD17C, NAPA, TXNDC5, ALG6, SDHA, PEBP1, STAT3, EIF1AX, RPL13, ZMPSTE24, RIPOR2, NDUFA5, GIMAP2, TSNAX, RAB7A, PGRMC1, LNPEP, ATP13A3, IDH1, DGAT1, OSBPL9, ARL1, APPL2, NQO2, PTPN6, EIF4B, GRN, AIDA, UNC93B1, GLTP, DYNC1H1, SAA1, RAB15, SNX3, COPS8, SERBP1, ABCD3, CERK, PRKCH, MTMR14, FAR1, NOMO2, SLC7A2, SNX6, TPD52L1, CPTP, DPP3, BLMH, SLC75A1, ABCD1, DHRS13, PHLDA1, NAPG, PIP5K1B, MAP4K2, PSMB7, PLD2, PEA15, CTDSP2, ATP9A, PSMD10, RASAL1, RPS17, PSMB3, PIGT, GPAT3, RAB20, TRPM4, TALDO1, F10, TMEM171, MOGS, PEX14, ABHD12, MGST2, FLNB, CYB561D2, PNP, GUCD1, ANXA1, MYORG, RPSA, MYO5C, SCARB2, NSF, NIPAL2, EEF1D, RAB11A, PKM, NME1, TAGLN2, PDXK, LRRC8E, HSD17B4, TEX264, BTN1A1, METAP2, TCAF2, LSS, MIEN1, LDHB, FUCA1, ARL4A, CPNE2, CLN3, ARAF, BCR, DHRS7B, MEST, PGM1, PGAM1, SOD1, MYADM, GNA15, LYN, DYNLRB1, PLG, GIPC1, GAPDH, RPL31, PLXNA1, TMED2, MTMR2, DENND3, ACSL4, TM7SF2, CLPTM1, NBAS, RPLP2, CYC1, GOT1, GNA14, RPS19, SLC27A1, ADPGK, NAPB, ZW10, ATP2B2, CYP51A1, SMAD5, PCYOX1, RAB3GAP2, CYB5A, MSMO1, ALDH1A3, AP1M2, YBX3, EIF3J, LRRC8A, NACA, PITPNA, PSMA7, MVP, ME1, VPS4B, EBP, STON2, ENO1, NIBAN2, PARD6B, MYH9, GFUS, LMAN1, TRIM25, PTPRJ, AKR7A2, GLOD4, ITGAV, SEC14L1, PRPS2, PRRG1, NCSTN, UQCRC2, ABHD5, STK16, ANKRD17, RPL27, RPL38, AP1G1, TECPR1, PRKCZ, WFS1, LALBA, GRK2, ACAT2, RALGAPA2, NDUFS1, NAMPT, ABHD4, CDC42, NDUFA11, STX8, BTN3A1, PIP5K1A, UPF1, MOB3C, TKFC, PIGN, KCNN4, LRRC59, CYRIA, NIT2, JAGN1, CERS4, INSR, TRIM4, ELAPOR1, EVPL, MFSD6, SFXN3, JAK2, PATJ, ATP2A2, CC2D1A, TMED7, TM9SF3, NME2, AP2B1, DNAJC10, PSMA2, TMEM41B, OSBPL2, TYK2, AK5, SLC1A3, MAGT1, SLC30A2, AP2A1, OSBPL11, OSBP, PYM1, EFR3A, SNX17, NHERF2, SGPL1, NAXE, LGALS3, PSMA1, PSMB8, ATP11B, SCFD2, RHOU, CFL1, ACACA, PLSCR3, CNN2, PNPLA2, RPN1, DNAJC13, PIEZO1, PSMB6, PRDX1, TLCD1, HINT3, GNA13, TPM4, EHD4, TPT1, TMEM87B, CCDC124, COMT, GBF1, GGCX, DAPK2, POR, CCM2, RALA, DGKH, TMC4, ENOPH1, TMEM214, CNDP2, PPP1R7, SLC29A1, BSG, HSD17B2, FNDC3A, LGMN, MYH10, AP2A2, RIT1, PEX3, RETREG3, SPINT2, EPPK1, HM13, SLC39A8, NCK2, SLC2A9, MPZL1, UFSP2, ENDOD1, SPTLC2, EHHADH, CAP1, GRK3, STEAP3, SLC15A2, PSMB1, TLR2, PSMB9, ARRDC1, NPTN, COX6B1, ALG9, PGM2, CASP1, MRAS, SLC5A1, FKBP3, RALGAPB, ATP8B1, TAPBP, PPP1R2, MEAK7, CALM1, GPI, SLC1A2, SNX9, USP12, PLXNB2, PACSIN3, KCNQ1, DDHD2, ITCH, OSBPL8, A1BG, ACOT8, COMMD3, NDUFV2, PNPLA6, STAMBP, FAM107B, TMEM135, FDFT1, ITGA6, LEMD2, LANCL2, ARSA, TMEM120A, RETSAT, RPS20, TLR6, RTN4, TAPT1, MSN, CCPG1, TMX3, CDK16, NSFL1C, ITPR1, PLIN5, MYOF, TM9SF2, BTN2A1, PA2G4, UQCRB, PRKCB, RPS7, NOCT, CRELD2, SLC1A1, GDI2, CYB5R1, FAM241A, SLC13A2, RACK1, FHIT, SLC37A4, ERLIN2, MDH1, CCDC47, SRPRA, IPO9, RPS28, EMC8, SERINC2, LYPLAL1, ATP6V0C, TECR, CIRBP, FERMT2, SPTBN1, VPS13C, CADPS2, TMED3, BRI3BP, SIGMAR1, CEL, JAK1, SLC25A3, RPN2, WARS1, PTDSS1, SEC14L2, THEM6, CIB1, PDCD6IP, PLXNA4, DDAH1, SLC46A1, LMF1, SYTL4, ALG3, FLOT1, LPGAT1, ATRN, DGKA, RAB3GAP1, TMTC3, HMGCL, ECHDC1, YBX1, RAN, ANKRD22, TMEM63A, MYO5B, VDAC3, ATXN10, PEX11B, ADH5, PHKB, LRSAM1, STEAP4, ATL1, CBR1, SNAP47, EMC3, MINDY1, ATG2A, ODR4, ARHGAP26, DAP, MAP4K5, DLAT, RPS6, DNAJA1, RHOBTB3, PDAP1, RDH14, SEC61A1, TPCN1, TCIRG1, PTGR1, MAP2K2, ANXA3, APOD, ADGRG2, SPP1, DBI, PRKAA1, CLTC, DNAJA4, CTDSPL, PISD, SKIC8, SACK1F, TYMP, PTP4A3, RDH11, ALG11, GNAI3, G6PC3, ABCG2, MTAP, RADIL, GCHFR, SLC16A1, TBC1D8B, PCDHB4, PARP12, COPA, SPCS2, CAB39L, ACSL1, RNF128, MTM1, TC2N, TBL2, SH3BP4, HYCC1, CYB5B, MYO18A, PTPRA, LAMB2, RBM3, RPS27A, ERLIN1, SHMT1, YWHAQ, RTCB, CD40, GLB1, RPS25, VAPA, GART, CD14, PEX10, ELOC, POMK, MACROD1, LMF2, GPR155, CES3, ELMO3, STIM1, TLR4, HACD3, P2RY2, ALG2, KPNA6, CAMK2G, CIDEA, LAMP2, DNAJB9, SQSTM1, SLC50A1, TTC39B, GPR107, PYGL, XDH, CHP1, DHRS3, SPPL2A, STK32C, DNAJB12, APOOL, VPS4A, NDUFS3, PLXNB3, RSPRY1, CSNK1A1, PRDX2, CNNM3, TMEM68, C18orf32, STOML1, LIMS1, UBXN6, RPL23A, TAP1, SMPDL3B, ALG5, GNPAT, TMCO4, PADI2, MTMR1, CD74, SLC39A7, ADCY3, NAP1L4, NEDD4L, ITGA2, GCN1, NR2C2AP, AUP1, MAP2K3, PSME2, COPG1, STRADA, DDOST, GLG1, PRKCD, AGPS, TBC1D17, PLIN2, SURF4, RPS4X, MTHFD1, SRP14, RPS15A, SUCO, SLC34A2, CAT, MUC15, MIA3, NDUFA10, SLC1A5, FLOT2, CANT1, PODXL, WDR37, TUBA1B, HACL2, TXNL1, CALU, EPB41L5, CDC50A, BMP1, TMEM168, YES1, ESYT2, EXOC7, RHOQ, GNAS, TBC1D8, EPHA7, PSMA6, MYO6, GCA, OCLN, GALNT3, ADAM9, ARL8A, CEACAM1, PSMB10, PSMB2, KDELR2, HMOX2, ALG1, CTSD, EPHB4, PRKCE, ANXA5, MYCBP, RFFL, SELENOT, NCK1, VKORC1L1, RTCA, SLC6A14, MTCH2, CLCC1, CLTA, SEL1L, BTF3L4, CARMIL1, SLC66A3, ATP6V0D1, RDH10, PREB, CSNK1G2, RRAS2, CIAO1, APOH, F11R, RPS3, PLEC, IMPA1, TOR1AIP2, STK38L, GRK6, DHRS7, ZDHHC20, STK38, AP2M1, TBC1D9B, BSPRY, DSTN, ANKRD13A, ATP1A1, MGST3, FDPS, STT3B, CA2, RUVBL1, BCKDHB, RPS5, RPL7, PAFAH2, ALG13, TMSB4X, EEF1A1, NDUFA8, STK11, RPS13, SLC41A3, RAB13, FAAH2, UNC13B, KCTD3, FARSA, RPS21, BAG5, IGF2R, DCXR, AGPAT4, SEC22B

Column: Table1.xlsx-Sup_Tab_3-Unnamed_0
Caption: Click here for additional data file
Genes (535): STK11, ATP13A1, GPX4, EMC3, CYB561D2, SCARB2, AGPAT4, SLC34A2, SAA4, UBE4A, ITCH, YES1, MFSD6, VIM, STT3A, MSN, SACM1L, LMF2, STIP1, UPF1, LMAN1, DNAJB9, ELOVL5, GNAI3, DCXR, PTPRJ, RPL22, SDF2L1, HSD17B2, TTC7B, AP1M2, HSD17B4, NAP1L4, COPB2, SLC39A8, TMTC3, PIP4K2B, OSBP, PRPSAP1, SNAP47, SLC46A1, SLC1A1, SH3BP4, TLR6, ESYT2, ELOC, SURF4, ATP8B1, TMEM68, ADPGK, CPTP, RHOBTB3, TLCD1, RPS20, MTM1, CLSTN3, RAB3GAP1, SNX3, MRAS, CIB1, PBXIP1, KCTD3, FLOT2, PDXK, TLR2, ALG9, PSME2, PLXNB3, RPS13, TRPM4, ATP9A, SPP1, DSTN, PYGL, NME1, PEBP1, RAB3GAP2, SEL1L, SLC1A2, HACL2, MIF, VAT1, MCOLN3, TMX1, BAG5, SNX6, NAXE, LGALS3, SLC15A2, GIPC1, SSR1, ALG1, ARL8A, TNC, PLD2, RPS6, CCNY, PA2G4, RPS3A, KRTCAP2, NME2, SLC33A1, RPS15, PNP, ALDH3A2, ACAT2, CSN3, HSPA4, RAB2A, NAPA, ATP13A4, PLIN5, TMX3, ATP2B2, APOA4, GNA15, IL6ST, GLTP, PPT1, ACOX1, ABCD3, GLG1, GCHFR, CLTC, ETF1, NAMPT, BTF3L4, SPCS2, CTDSP2, PGRMC1, IDH1, TMED2, STT3B, LANCL2, BSCL2, DDAH1, PSMA6, ADAM9, ZC3HAV1, TBC1D9B, EPHA7, ATP6V0A1, PSMA3, PNKD, RALGAPB, TPD52L1, CLPTM1, APOD, MEAK7, RAB7A, NCCRP1, NPTN, MDH1, PSMB4, LDHB, ACSL4, PSMB1, ENO1, ALG12, HSD3B7, ACSL3, ATP6V0C, SERINC2, CNP, CNDP2, CSNK1G2, GDI1, CIDEA, C9, ACACA, YWHAQ, CEL, ITPR1, FLOT1, CAP1, ARL4A, SKIC8, DHRS7, RPS15A, HMOX2, RAB15, PRKCE, CDS2, NOMO2, COMT, PSMD10, TECR, RPL5, NACA, PATJ, NIT2, ELOVL1, SLC9A1, CAB39L, EHD4, ANO10, SLC28A3, GNA13, PLXNA4, EMC1, ATP1A1, CSNK1A1, MOXD1, RPLP2, RPS18, WFS1, PTPN6, PEA15, FUCA1, TMC5, MAP2K2, YBX3, CADPS2, PKM, TMCO4, VPS28, SPTAN1, DNAJA1, LPCAT1, PSMB2, PTRH2, PTGR1, ATL1, IQGAP2, DHRS7B, LAMP1, NCK1, GNAI2, BSG, PSME1, LYZ, RPS19, BTN3A1, PRKCD, RDH14, PLG, TMC4, CA2, RTCB, SERPINA1, UNC13B, BTF3, OSBPL2, ALG2, TMED7, RPS17, LTF, MYL6, SYNCRIP, FERMT2, CHP1, EMC8, CYRIA, PTDSS1, UNC93B1, PTPRA, SLC25A3, ARL15, CDC42, F11R, ACOX3, SCFD2, RFFL, LALBA, A1BG, ATP6V0D1, RNF170, RAB11B, ALB, WDR37, SEC22B, TPI1, HACD3, G3BP1, HSD17B7, TMEM63A, DAP, SNX9, RPN1, S100A1, PRPS2, FLNB, ABCG2, MYO6, STK38, SLC6A14, GDI2, LYN, CAT, UBE3B, LMF1, CD14, ARHGAP1, RALB, SPPL2A, UBLCP1, SLC25A10, KDELR2, NBAS, RPS3, RALA, SYK, SLC39A9, BLMH, CAMK2D, C4B, SEC14L1, RPS7, BZW2, FARSA, EPPK1, HYCC1, NENF, TBC1D8B, RPS6KA3, CYB5A, ADCY3, KCNN4, PNPLA2, PNPLA6, CAST, BMP1, UFSP2, SERBP1, FAF2, TRIM25, NSFL1C, TM9SF2, CALU, PIP5K1C, RAN, LSS, PDCD6IP, ATL3, SLC39A7, RPS28, SLC1A3, FDPS, TMED3, SLC25A4, RAB1B, PREB, ESYT1, GPAT4, DPM1, TMEM120A, SACK1F, ATRN, EPHX1, MSMO1, SERPINA3, TF, ALG11, ALDH1A3, CANX, ERLIN2, TPD52L2, FRK, PACSIN3, SSR4, ERLIN1, PRDX2, RACK1, S100A9, RPL30, VDAC3, RPN2, TRIM4, BSPRY, GFUS, POR, CYP20A1, SFRP1, MYO1C, RDH11, UBXN6, LGMN, STXBP2, RPS24, NEDD4L, PIP5K1A, COX6B1, NSF, EIF3J, GLOD4, OSBPL9, TAP2, MOGS, EFR3A, VAPA, CLTA, STEAP3, VPS4A, PLEC, ANXA5, TKT, CYB5B, RPS25, MAGT1, TBL2, ACSL1, RPL31, MVP, FKBP3, CD59, TAGLN2, SOD1, TEX264, SLC16A1, RPS10, SEC61A1, GALNT3, CERS4, PIEZO1, GPI, PFN1, LAMP2, ELAPOR1, TBC1D24, PRDX1, COPG1, BTN2A1, NEK7, EEF1A1, PLIN2, STAT3, PSMA7, RNF128, PITPNA, PSMA1, TCAF2, CPNE2, SLC7A2, STEAP4, HSD11B2, GSS, AGPS, CLCC1, SYTL4, RPL7, ACACB, MGRN1, AUP1, MGST3, PSMA2, FDFT1, GRK6, PSMB8, SLC5A1, DDT, RBM47, PI4KA, RSPRY1, ERP44, SEC63, KIF5B, BTN1A1, ANKRD13A, GPAT3, ZMPSTE24, PAFAH2, UQCRC1, RPS27A, LAP3, CNNM3, SPTBN1, TCIRG1, SLC2A9, PCYOX1, RTN4, EHHADH, MAPRE1, MFGE8, RPL27, CSN2, CEACAM1, SRPRB, CYB5R1, XDH, RPS4X, RAB11A, DGAT1, MYO1D, ALG5, YBX1, TKFC, PALS1, CYP51A1, PGM1, DDOST, DYNLRB1, CCDC47, RAB13, PSMB6, ATP2A2, ABHD17C, SLC50A1, MYH9, CA6, PPP1R7, AIDA, GNAS, SIGMAR1, GAPDH, METAP2, TPCN1, CTSD, CFL1, ZDHHC2, ME1, MTAP, RIT1, TMEM14C, RPSA, COPA, HM13, RPL23A, TLR4, PSMB7, RPS5, SRP14, MYOF, RPS21, PCDHB4, PHLDA1, PEX11B, TSG101, SMAD5, MPDU1, SLC30A7, VDAC2, RPL10A, OSBPL1A, ABHD5, ODR4

Column: Table1.xlsx-Sup_Tab_10-Common_proteins_expressed_in_50_of_replicates
Caption: Click here for additional data file
Genes (1277): RPS7, EIF3M, ATP5PO, ARAF, RHOG, TMEM214, GLOD4, TWF1, SERPING1, RAB9A, RPL10A, RPL12, CLU, CA2, RPL31, HPX, EBP, NME1, EMC4, TPM1, HADHB, GIPC1, ISOC1, RPL32, SLC25A3, PPP2CA, ALDH6A1, ARL8B, GDI2, AP1S1, ARHGAP1, KNG1, RPS25, ADRM1, CLCC1, SAA4, PRKCD, LSS, KDELR1, DRG1, ABRACL, SGPL1, ALDH16A1, UBQLN1, MCCC2, PSMA1, CAMK2D, PDIA6, OS9, ACOX3, SDHA, DNAJA1, ARHGDIA, BAIAP2L1, CYB5A, DHRS1, CIB1, CHMP4B, PLEKHF1, ACSL4, GPX3, BPNT1, FGG, PRDX4, GNAS, PRDX6, KPNA6, VTN, RACK1, COPB1, EIF3B, GC, RPS13, STX18, ATP6V0C, PEF1, PROS1, EIF3G, CEACAM1, UQCRC2, VDAC1, ACSL3, LAP3, UBTD1, IDH2, UQCRC1, EGF, TRAM1, SCAMP1, RPS3, CHMP2A, FERMT2, EIF4B, MYOF, B2M, AP1G1, ALG2, TOM1, MARS1, ECI1, FARSA, GGT1, PPA1, PSEN1, ABHD5, EHD1, CST3, EIF6, ATP6V1H, FGB, RPL7A, AP3B1, RPL8, SMPDL3B, EEF1D, MGST1, TOR1AIP2, RAB21, SEC13, HOOK1, HNRNPH1, TMED4, PSMA7, CCT7, TM9SF4, PRDX3, UQCRB, RAB22A, FOLR1, FNDC3A, RDH11, GCN1, TRAPPC3, QARS1, CALR, IQGAP1, RPL13A, ATP6V0D1, FARSB, FIS1, KPNA4, CHORDC1, DSTN, RAP2A, EEF1E1, RAB17, PYCARD, COX4I1, CD2AP, FN3K, ARL4A, OSBP, KRT8, UNC93B1, SOD1, MPST, ARL6IP5, CAD, DNPEP, COPS2, GANAB, HPN, ERP44, PEPD, IDH1, NDUFV1, TSPAN14, NCKAP1, RTN4, SYTL1, GMPPB, ATP1A1, PKN2, GNB2, LDAH, TAP1, PSMB9, LMAN1, CLPTM1L, APOOL, RPL10, MPI, CLIC4, BTN1A1, STT3A, SUCLG2, GORASP2, ARPC3, PPP6C, LBP, STX7, DPP3, RPS26, EHHADH, EMC7, CBR1, CCT4, LCP1, NDRG1, NMT1, LTA4H, LIPE, USE1, DHRS7, TRAPPC5, PSMD11, HSD17B7, DDX19A, COPS7A, NARS1, IGBP1, NSDHL, PCYOX1, EMC8, P4HB, RAB2A, SEPTIN11, GPX1, PRMT5, RPSA, PADI2, ARF6, LPIN1, AUP1, SLC2A9, VPS4B, YWHAG, TPD52, SND1, ANXA11, GPD1, CACYBP, TECR, SURF4, PSMD6, ACLY, UBE2V1, NUDT5, PCCB, CYRIB, FDPS, PTRH2, TCN2, RPS17, RAP1GDS1, FAM114A1, RPL18A, SEC14L2, SLC39A8, KDELR2, VPS26B, DNM2, IGSF8, EMC3, AP2A2, PLG, CSN1S1, FKBP4, ERAP1, ATP5F1C, RPS20, SDHB, EIF5A, APOBR, ITGA6, PSMD14, YES1, NDUFA12, PRPSAP1, PEX11B, UBL3, DARS1, ACTN4, ASL, PCCA, ACTR3, SFXN3, MFGE8, VAC14, MDH2, NAPA, MTHFD1, GLG1, RAB8A, SERBP1, TMX3, RPS28, RAP1A, SUCLG1, MCTS1, HACD2, KRT6A, MEMO1, RRAS, TMED9, RPL14, DHRS4, COPS8, RDX, TM9SF2, ADAM9, ABCE1, RPL23A, CTSD, TMED10, TPM3, CCNY, BET1, BLMH, RPS27, RPS27L, SACM1L, NCSTN, LDHA, KRT1, HYOU1, DNAJA2, CCT5, PSMD13, RAB10, RPS4X, MOGS, NAMPT, CFI, FLNB, SEPTIN2, TMPRSS2, HSPA9, UAP1, CHMP5, EIF2S1, TCAF2, PYGB, RDH10, WDR1, DCTN2, EIF5B, SSR3, MSRA, CERS2, SLC28A3, BIN1, HNRNPA3, SLC46A1, PSMA5, IFI35, C4B, BSCL2, RPN1, SLC31A1, SIGMAR1, RPS10, DYNLL1, ERO1A, ACTR1B, ALAD, PSMB4, RPL23, YWHAQ, PIP4K2C, RPS8, SLCO4C1, ATL2, PURB, ALDH3A2, KRT18, AP2A1, ARL1, TMED5, PSMD12, UBA5, GFPT1, BAG5, IPO5, SDCBP, ACACB, UBE2K, TTC38, NMI, PDCD6, ARPC4, GSN, VARS1, PDCD10, EZR, PFKL, PSMC6, SLC3A2, PSMC3, CIDEA, ABCD3, SKP1, TMEM165, BLVRB, MAPRE1, AK2, LRPAP1, ARFGAP3, AHCY, CCT3, AP1M1, SAA1, COPS4, RHOA, SLC25A17, LALBA, ASNS, RPLP1, RHEB, LPL, TBC1D4, PHB1, EMC2, SCFD1, EIF3H, MYDGF, PLXNB2, ACTR10, PDXK, DYNC1H1, RPL11, BTF3, ITGA1, RAP2B, PSMB8, GLUL, ST13, YWHAH, DHDDS, GSTK1, APOE, ELOB, RPL37A, PPP5C, ACE, MUC1, HSD17B12, CSDE1, TPP2, CISD2, PDCD6IP, RPL19, PSMA6, APMAP, PSMD2, RPL3, UBA1, EIPR1, BRCC3, ATP6V1D, LRRC59, ARF1, PGM3, MYL12B, AHCYL1, DNAJB11, NDUFA11, LMF1, PSME2, NAXE, ATIC, GNAI3, DHRS7B, ACSL1, RPL6, VPS29, STRAP, RPS19, LAMP1, SRM, USO1, PSMB1, MYO6, ALDH7A1, TBL2, ARF5, HADHA, FAM114A2, SKIC8, CLTC, FTH1, HEBP1, GRHPR, RAB5C, MYO18A, SLC25A10, ATP5MG, RAB6A, ADSL, DERA, TMEM33, ANXA4, LAMP2, NIBAN2, BDH1, CYCS, PDIA4, ADSS2, GOT2, MTMR12, NDUFS1, MYH9, TKT, XDH, CAPNS1, HARS1, PPIB, RPL7, TPRG1L, PRPSAP2, CNP, AP3M1, ADH5, DLD, ALDH1L1, LARS1, ERGIC2, VPS37B, NDUFS2, SPPL2A, MIA2, RAB1A, MAGT1, VCP, RAB35, USP24, ALDH9A1, TXNL1, ATP5F1B, MAPK1, DPM1, HM13, PITPNB, HTATIP2, ATP1B3, GNA11, CSNK2A1, CLIC1, CHMP3, HADH, NDUFB10, PSMB6, ACTG1, TXNRD1, EIF2B2, USP5, PTBP3, MTAP, IPO7, NDUFA13, QDPR, PGLS, KRT14, HK1, HSD17B4, SRP19, NIT2, DDX6, AP3D1, UGGT1, LY96, BZW2, PPP2R1A, ACAP2, HAGH, RAP1B, GSTP1, ATP5F1A, G3BP2, DDRGK1, RPL22, DNAJB2, PTPRJ, DYNC1I2, RPL4, ETFA, RPS9, NANS, ITIH4, AIMP1, MIA3, ADPGK, EHD4, PGM1, SAR1A, GPS1, HIBCH, PPP2R2A, RAB18, STXBP2, RAP2C, GART, RPL30, ELOVL5, ERP29, ATP6V1A, SCARB1, SSR1, ACAT1, GSTO1, FASN, MPC2, ARPC1B, DCTN4, BSG, MTDH, SGTA, DDOST, HSPH1, SLC34A2, COPS3, MANF, TMOD3, ORMDL2, PNPLA2, HSP90B1, PABPC1, GK, PTP4A2, EIF3D, PYCR1, EIF2B4, PGM2, SYNCRIP, TF, SEC11A, PA2G4, MTX1, STX19, SARAF, GNPNAT1, ASAH1, COPG1, CCDC47, RPS15, UQCRFS1, COPS5, SNAP29, RAB25, GK5, GNG12, TBC1D24, RAB1B, ATL3, CYB5B, AP1M2, F10, RTN3, NCLN, CSTB, VAMP8, DAB2, PRPS2, AGPS, EIF3L, CNDP2, TXN, ANXA1, GPHN, RAB11B, UBR4, STOML2, GOLPH3, PON1, ATP6AP2, RRAS2, CSE1L, ITGB1, SEC23B, TFRC, SEL1L, LGALS1, ABCG2, DNAJB9, CDIPT, AACS, GSTZ1, RPL21, IL6ST, FN1, EEF1G, UBE2L3, F2, RPL5, PEBP1, SERPINC1, ANXA2, PDHA1, CFB, TALDO1, PSMC2, ENO1, AP1B1, PTGES3, TPT1, IARS1, ME1, PSMA3, DERL1, PRKAR2A, VAPB, KRT5, SAR1B, RAN, EIF3K, IMMT, ADAM10, NPEPPS, COPE, PSMB7, ELOC, RPL15, IDI1, RPLP2, ATP9A, VPS25, PGAM1, PSMB3, CEL, ATP5F1D, SCP2, VAPA, EIF1, RPL28, GDI1, DGAT1, IST1, CCT6A, EIF5, QSOX1, MYO1C, SLC33A1, CD81, CYP51A1, VPS28, CASP3, TMEM135, SEC31A, PRKAG1, TMX1, ABHD14B, YWHAB, ETF1, B4GALT1, NCALD, LRRC57, TPI1, BAG6, NSF, SLC39A7, SRPRA, RARS1, DSP, HSP90AB1, PROM2, RPL35, GET3, RPL27A, TARS1, SLC25A5, PSMB2, RPS15A, ALDOC, STOM, PAICS, CCT8, ZDHHC9, FRK, NDUFA9, AIFM1, PPIA, ATP6V1B2, SIRPA, MOSPD2, TC2N, PAFAH1B2, GPD1L, CAPZA1, OXCT1, ITFG1, CHCHD3, VDAC2, FGA, PREB, ATP2A2, RDH14, ATP6V1G1, ABHD17C, PTHLH, FH, C3, EIF4G2, PITPNA, CNPY2, PCBP1, CMTM6, CSN3, LGALS3BP, NPTN, TSLIG3A, CAB39, AARS1, SRP68, SEC61G, PLIN2, FAF2, FAM120A, NAP1L4, UBXN4, NAXD, EIF3E, MAP2K1, YWHAZ, ANXA7, RPL17, APOA4, SRPRB, NUDC, OLA1, RPS12, ATG5, RPL38, ERLEC1, GNAI1, ACOX1, DYNLT1, RPS27A, HRAS, PSMC1, CAB39L, SHTN1, CSNK1G3, NSFL1C, HSPA8, KRT16, GAPDH, ATP6V0A1, AKR1A1, DDX3X, STAT5A, TMED3, PSMD5, TTR, SSR4, TAPBP, PGD, RPLP0, PLTP, STX3, UFSP2, ETFB, EIF3C, ERGIC3, RHOC, CAND1, YBX1, NEDD8, SELENOP, DENR, FDFT1, PSMD8, APEH, DCTN1, RPL9, RPL27, DDT, NME2, PFN1, PPM1A, SEC61B, CD82, TLR2, CD9, ECHS1, TMED2, SCFD2, EIF3F, ACADVL, RPS5, SEPTIN7, HIBADH, PTP4A1, PIGR, PPP1CB, JUP, RP2, CTSC, SLC5A1, KRT2, RHOB, CALU, GARS1, RPS11, PACSIN2, SPTAN1, ARCN1, LYN, ACO1, EIF2B5, ABCF1, CAPRIN1, RPL18, NDUFB9, DNAJC5, MAP2K2, RALB, STAT3, DDX1, DLAT, SHMT1, CANX, TLN1, NUS1, EEF1A1, SEC63, HNRNPK, ATP5MK, SARS1, HINT3, KLC3, FLG, PRXL2A, GBE1, PRDX2, TCP1, CRABP2, PRKCSH, PRRC1, GOLGA7, SEC61A1, LDHB, UFL1, BSPRY, ACTR2, SLC25A4, ELOVL1, FAH, SERPINF2, NT5C2, NACA, STX5, IGF2R, RTCB, UBE2N, OTUB1, PGK1, PSMA2, PDHB, IMPDH2, EMC1, BCAT2, LACTB2, MLEC, CYC1, RPS6KA1, MBLAC2, SLC44A2, ERLIN2, VPS26A, PSME1, PFKM, HSPD1, KRT10, GLUD1, GFUS, PHGDH, CSN2, RPS24, CMPK1, COPZ1, SLC25A11, A1BG, RER1, SRP54, KRT19, SLC1A3, SLC11A2, SLC25A1, GMPPA, GNAI2, VWA5A, TMBIM1, RAB11FIP5, PTBP1, APOA1, GPI, GSPT1, SERINC3, GPAT4, RPL24, DHRSX, PSMC4, RAB5A, GNB4, HNRNPA2B1, RPS21, COPA, ANKRD22, PEX16, PHB2, ATP6V1E1, PMM2, ATP5MF, TMX2, CYB5R3, SPCS2, ATP5PB, ITGAV, RPS23, ECHDC1, HSPA5, ODR4, AHSG, GLIPR2, HDHD2, ZMPSTE24, MUC15, UROD, SPP1, MYL6, HID1, SELENOF, GALE, SNAP23, SLC30A7, CLINT1, ACSS2, GNE, GSTM1, NAPG, PFKP, PSMC5, CHRDL2, GNA13, ATP11B, ATP5PD, CAT, RAC1, NUCB2, GLRX, TRIM25, HMGCL, VTA1, CPNE3, TMEM63A, YKT6, CP, PIN4, ACAA2, RAB14, CLPTM1, KIF5B, H4C1, CD14, G3BP1, CAPZA2, APOC1, DNAJC3, NPLOC4, HACD3, MVP, WARS1, CSRP1, RAB11FIP1, RPS18, AP2B1, COASY, ACAT2, DHCR7, TSN, PLSCR1, ATP13A1, DDHD2, VAT1, PRDX1, PRDX5, HDLBP, ASPH, CCT2, CAPZB, HSPE1, CFL1, LTF, SFRP1, ACACA, CRK, USP14, RPL26, SYAP1, RPS3A, ANXA5, PEX14, NDUFS8, RAB5B, CD36, SNX2, RAB15, PLIN3, TUBB4B, COMT, KDSR, SEC14L1, HACL2, PDLIM5, ARF4, FABP3, EPCAM, GOLT1B, PAFAH1B1, LMF2, EIF4A1, EIF3I, RAB3GAP2, VPS36, ECPAS, RAB3GAP1, CDK5RAP3, VCL, AHSA1, CAP1, PGRMC2, PREP, RPS16, PSMA4, EPRS1, LMAN2, CAPG, ALG5, PAFAH1B3, PSMD1, CD55, GPX4, KPNB1, STX12, HINT1, ZW10, GSS, RPS2, COPB2, GNAQ, EIF4G1, HSP90AA1, ALB, AP2M1, STT3B, RPN2, FKBP2, SQLE, CARS1, VPS35, APOC3, ACTN1, CHP1, ARPC2, EIF2B1, RALA, DHRS3, MIF, ACTR1A, SMIM1, MPDU1, GALNT3, LYPLA1, BCAP31, LMNA, BROX, GCLM, OPLAH, UFM1, EIF1AX, PKM, GLRX3, TBC1D8B, PPP1CA, SIRT2, EIF2S2, IVD, TXNDC12, TMC4, UAP1L1, MDH1, AGPAT1, ATP2B2, TMEM14C, CAMP, CDC42, EEF2, UCHL5, OSBPL1A, SPCS3, UBE2G2, GOT1, YARS1, RAB3D, RAB7A, OLAH, EIF2A, AKR7A2, PSMD4, MYO1D, ESD, PARK7, TUFM, RPL13, XPNPEP1, RRBP1, APOH, TSNAX, SEC22B, TXNDC5, YWHAE, CDC50B, AIMP2, EPHX1, RPS6, CYP20A1, EIF3A, USP9X, GMDS, SPART, CDC50A, ANXA6, COPS6, PNP, PSMD7, SLC16A1, PRKAR1A, MTX2, UGP2, INPP5A, PSMB5, ADGRF1, PLPBP, RBM47, RPS14, SEC11C, PDIA3, GNB1, ATP13A4, TM7SF2, NHERF1, HSD17B10, PSMD3, PRKACA, METAP1, ALDOA, POR, PXMP4, TSG101, RNH1, CAPN1, G0S2, DYNC1LI1, RTRAF, SOD2, STIP1, HSPA1A, PIP4K2B, ZNRF2, NDUFA10, ERGIC1, SCAMP2, JCHAIN, ATP6V1C1, TST, LPCAT3, DDB1, KARS1, DDAH1, RBX1, NAP1L1, HSPA4, ACO2, FKBP11, VPS13C, FABP5, VDAC3

Column: Table1.xlsx-Sup_Tab_10-Unique_proteins_expressed_in_50_of_replicates
Caption: Click here for additional data file
Genes (1163): HEBP2, HLA-DRB1, DAZAP1, RAB11A, CYFIP1, TKFC, PDPK1, GIT2, SH3GLB2, SERPINI1, RPL35A, RANBP1, ZNF185, ABHD12, CYB561, TBCA, M6PR, SLC1A5, CRELD2, IMPACT, RABL3, ALG1, CSNK2B, EDF1, CYB5R1, CORO1B, UBE2L6, CLDN7, PLAA, HMOX2, RBP1, GPAT3, LYNX1, DYNLL2, SPTLC1, MAT2A, SUN2, DCD, WASF2, ARHGAP12, SLC15A2, RO60, ALG3, SLC9A1, C18orf32, DNAJC10, GAK, PLA2G4A, SNX30, PRSS8, TPD52L2, EFR3A, DNAJC16, PEX3, GOSR1, ANKFY1, H2BC14, UCHL3, ICMT, SLC39A11, SEC24D, SIL1, TOM1L2, LEMD2, TUBA1B, LAMTOR1, CZIB, PAIP1, SNAP47, STX17, FAM107B, CIRBP, PLEC, FKBP3, IGF2BP2, C16orf89, CLSTN3, DYNLRB1, PAK4, UNC13B, LRRC47, CDC42SE2, RNF128, RNASE4, F3, CA6, CRABP1, H3C15, NAA25, DCUN1D1, FLOT1, GGT5, LRRC26, ATG7, SHPK, LHPP, PACSIN3, GRN, PTP4A3, ARSA, RUSF1, PRRG1, RAB27B, CC2D1A, ALG10B, RUVBL1, STK38L, GYG1, AGT, NDRG3, GSK3A, MPZL1, APOL2, ACTBL2, BDH2, SNX5, YTHDF2, CC2D1B, PXMP2, NENF, CERS4, COMMD2, RAB6D, DPM3, KIAA2013, ACTC1, TOLLIP, TIAL1, DAG1, PIK3C3, MEST, PLIN5, PDXDC1, ARHGAP10, CRKL, AMY1B, PRKAA1, HNRNPR, SERPINA5, NDUFA7, SENP8, GALT, ENG, RPL36, GTPBP1, HNRNPL, MBP, TRMT112, NECTIN4, CES3, ENOSF1, ARL6, SLC50A1, DHX29, COLGALT1, SH3BP4, HPRT1, ACTB, CLASP1, TMCO4, ACER3, CYSTM1, APP, TMEM238, SLC2A1, RIT1, CEP43, CHMP7, CKB, RETREG3, DYNC1LI2, YIF1A, AIF1L, GBP2, SERPINA3, TAOK1, AKTIP, CARMIL1, CHMP4C, EFL1, CSNK1G1, RETSAT, LRRFIP1, CTDSP1, DNAJC12, EPS8L2, EIF4E, TACSTD2, UBAP2L, LANCL2, PCDHB4, KRTCAP3, ELAPOR1, HSD11B2, CRIP2, EMC10, PPP2R5D, DCTD, SMAD5, TRADD, CSF2RA, TUBG1, PSMB10, CCDC25, HSD3B7, SNX3, SH3BGRL3, SQOR, OSBPL10, TIPRL, SDF2, GCHFR, STAMBP, PEX11G, S100A11, PICALM, HLA-C, GSTT1, GBA1, UBQLN2, TMCO1, KCTD14, AIDA, SYK, FGFBP1, CCDC93, CDC37, S100A16, TMED7, JMJD7, GSTA3, UNC45A, GLTP, DPYSL2, ICAM1, SERPINF1, CANT1, CYB5R2, TMEM92, IP6K1, NDST1, RAB4A, GALK1, WFS1, RAB24, SLC7A1, NIF3L1, LAMTOR3, PPIC, EIF2B3, H2AC4, QPRT, RPL29, GET4, TBCB, LNPEP, CUL5, TOM1L1, PPIL1, WBP2, SLC25A13, INPP5K, TNFRSF14, SLC25A6, PDAP1, S100A7, ACP2, GNA14, HDAC11, VWA1, DAPK2, NHLRC2, TRIM4, PLSCR3, NECAP2, MT-CO2, KRAS, APPL2, ESYT1, IQGAP2, PBXIP1, DPYSL3, PTPN6, NR3C1, SSBP1, S100B, HLA-DPA1, DYNLT3, VSNL1, SNX6, SEC62, SCAMP4, RCN1, FHOD1, AKR1C3, CPNE2, CNNM3, CPZ, DNAJB12, ANXA3, RNPEP, TGM2, ARL15, TNFSF10, BTN3A2, CASP7, MESD, S100A9, UBTD2, TGFBR3, PIN1, DIRAS2, SNX27, MOB4, CEPT1, FLII, IL7R, NHERF2, EPHB4, ENO3, PYCR3, SH3GLB1, UPF1, VKORC1L1, PIP5K1A, CD276, PTPA, NEDD4L, MVK, PPP1R11, SNX12, AK1, SERPINA1, TMEM97, BZW1, UFC1, SNX18, ALCAM, PIGS, SKIC2, LYZ, UBE2D3, PXN, TJP2, SELENOT, TMEM109, C9, AGRN, BAIAP2, PEA15, POLR2H, CORIN, TYMP, CA13, PRKACB, SEC24A, RALGAPB, MTM1, PKP3, FNTA, CTH, LPGAT1, KCTD3, SQSTM1, CD44, TMEM222, IAH1, NPDC1, OSBPL9, ARHGAP26, RNF170, PIP5K1C, EFHD1, ARRB1, DOCK1, VTCN1, CBS, SEC24C, UBE4A, DUSP23, HAPLN3, DPEP1, SLIRP, CD46, YBX3, SNX17, PLOD3, SYVN1, RNF121, ZC3HAV1, APH1A, TRIM16, CRYZ, PTGFRN, SRP14, RWDD1, UBXN1, ERG28, SULF2, SERPINB3, TBC1D9B, IPO9, ZDHHC2, GGACT, HLA-A, ATG101, GRK2, TMEM68, VPS51, EPPK1, SELENBP1, GAMT, SLC35A2, TFPI, ITPA, HSD17B2, UBA7, MAN1A2, GNL1, KTN1, CD63, HS1BP3, PTGR2, SLC1A2, SEPTIN9, SNAPIN, P3H1, CASP6, SLC6A14, SVIP, ELMOD2, PNKD, NPEPL1, ACAA1, TMBIM6, GMFB, HLA-B, PPFIA1, ARHGAP18, PCID2, PABPC4, ALG9, GPRC5C, RAB13, TRAPPC1, RAB8B, PRKRA, KIF13B, NAA50, FLOT2, PARVA, MEAK7, ECI2, RBM3, FADD, ACTR3B, RUVBL2, PCBP2, TRAPPC6B, SUMF2, TMED1, ISG20, TTC39C, FAM241A, OAS1, ORMDL3, TLR4, TP53I3, APOB, IPO4, NIPSNAP1, ADCY3, S100A13, ARMH3, NUDT3, DCPH1, SBDS, PPIL3, SEC24B, UGT8, HSPB1, FHIT, MGST3, ARHGEF2, ITCH, S100A6, PPP1R7, HLA-DPB1, SLC36A1, CDH1, LRG1, IMPA1, DNASE1L1, SLC52A2, MGRN1, DOLPP1, CPTP, ANG, BKGD, ATOX1, FUCA1, STAT1, TMEM205, CNOT9, AK4, MYO1E, PTPRF, TMEM43, RHOBTB3, ATP6AP1, VIM, GLB1, PEX13, EPS15, MOXD1, ARFGAP1, TUBB4A, PIGT, TXNDC17, NUDT2, TNFSF13, GAPVD1, RAB23, PIGK, ERI3, SPCS1, REXO2, MYH14, PSMD10, HLA-DRA, P2RY2, PDIA5, PLSCR4, AKR1C1, SORD, EIF4H, PISD, PTGR1, RASA2, PTTG1IP, SOSTDC1, RAB4B, BMP1, FAIM, TMEM245, PURA, SERPINB1, BTF3L4, GPR108, PNPO, CXCL2, RAB2B, PYGL, SPINT2, CPQ, SDF2L1, FOLH1, TMC5, TSPAN6, PLXNA4, NR2C2AP, HNRNPA1, SFXN1, APPL1, CSNK2A2, DPP7, MRI1, B3GLCT, CADPS2, FKBP15, AGPAT4, LCMT1, IFI16, EPN1, PRKCB, PIP, DBNL, STAT5B, GAS6, MSN, EIF4E2, METAP2, RNF141, ZG16B, EIF2AK2, KCNK6, MTCH1, RASSF6, CTSA, MAPK3, FCHO2, NQO2, ALG11, TMEM102, SCRN2, RAB33B, HNRNPD, GPR180, ABI1, SERINC2, TUBB6, PRKCE, BPNT2, OCLN, SLC30A2, AVL9, PGPEP1, SNF8, CASP14, DTD1, SH3YL1, PACS1, SELENOM, GSTM2, ARRDC1, LPCAT1, S100A8, FAM3B, MAGED2, C1QBP, OAT, HFE, CHMP4A, GCA, TTC7B, SUGT1, SLC35D1, SSH3, KRT7, TGOLN2, RAB27A, ENPP4, SCYL1, PTDSS1, LNPK, CACNA2D1, ADRB2, C4A, RIPK1, PAK2, TCIRG1, NRAS, TMTC3, PTRHD1, SNX1, CYB561D2, ARHGDIB, AGL, KIF16B, PIGO, PALS1, PLD2, S100A1, PPM1F, SELENOK, RAB43, POGLUT3, JOSD2, PANK4, SACK1F, NDRG2, SDSL, OXSR1, FLG2, USP15, APOL1, SPTBN1, TMEM87A, TAX1BP1, DRG2, MRC1, FSCN1, DCXR, GSTA1, GSTM3, PDZK1IP1, PLA2G3, DUSP22, MINPP1, PTPRA, HBA1, SERPINH1, HNMT, TAX1BP3, KRT9, CALB2, ARPC5, F9, ARPC5L, ANO10, SPR, REEP5, UBXN6, SUMF1, HLA-DRB3, TIA1, BAX, LARP4, KRTCAP2, C6orf120, UBE2M, MACROH2A1, ARFIP1, OGFRL1, TCN1, TMEM41A, LY6D, RASSF2, TNFRSF11B, STC1, UBLCP1, SLC39A9, HMGCS1, EMD, CCDC22, ELMO3, SNX4, NAPB, ANKRD13A, ARHGEF10L, G6PC3, MARCKS, TNC, LMAN2L, RGL2, ATL1, TMEM263, SCAMP3, CCDC124, RAB7B, SETD3, APOA2, QPCTL, MACROD1, PRKAB1, EXOC1, NCCRP1, CYBRD1, FIBP, CNPY3, CORO1C, STEAP3, TBC1D15, KCMF1, SPRYD4, BCR, RAB29, HGS, CCDC134, TMT1A, REPS1, CMBL, PHPT1, CUL3, ABHD4, BTN2A1, PHLDA1, SLC35A3, TLCD1, LRATD2, EIF2S3, PPP2R5C, CRYAB, VASP, TSPAN4, FKBP1A, SLC49A3, NAGLU, DECR2, EIF4A2, SWAP70, FAM177A1, ASPA, ERLIN1, NOMO2, EEF1B2, DNAJB6, MOCS2, PTER, C6orf15, PIEZO1, YTHDF3, TAPT1, ANPEP, PDCD4, GOSR2, STAU1, MAPRE2, LAMTOR4, ARL3, GRK6, FAHD2A, LHFPL2, DECR1, SLC27A1, H2AZ1, DIAPH1, BABAM1, SCPEP1, RFFL, SLK, CTTN, STXBP1, AGPAT3, POFUT2, SNRPE, SOAT1, RTCA, UFD1, F11R, MFSD6, PLCB3, TPBG, PLD1, FBP1, NIBAN1, ARPC1A, PDCD5, FITM2, ORAI1, SLC29A1, APOD, TIMP1, GOLM2, RCN2, TIRAP, TMEM134, PATJ, LANCL1, FAS, PHLDA2, PBDC1, APCS, PCBD1, HVCN1, CASP4, BRI3BP, RSPRY1, TMEM171, ZDHHC20, PRKAG2, PRKAR2B, UBE2V2, NRBP1, LGMN, ARL6IP1, CRADD, BTN3A3, MAP2K4, PON2, TTLL12, ASRGL1, ABHD10, PPP4R1, SFN, SCARB2, STK24, TPMT, FBXO7, PGRMC1, TIPE2, PLOD1, PCYOX1L, MVD, MCAM, TUBB, GALM, STK38, SYTL4, NPNT, SPTLC2, NTN4, TSPAN15, HSPA13, TMEM125, CUL1, SRR, ADK, ABCF3, ADGRE5, SPAG9, PPP1R2, ALG12, NAPRT, NPM1, NOSTRIN, ELAVL1, EPHA7, PPA2, LGALS9, NKIRAS2, LSR, VBP1, ENTPD3, MSMO1, RPS6KA3, SRP72, NEK7, OSBPL2, FGGY, NUDT16, SMS, TAGLN2, COMMD9, AGTRAP, LYPLAL1, SKIC3, AKT1, ACP1, FUT6, PFDN2, MGST2, NUTF2, CSNK1A1, PNPLA6, B3GALT5, NCK1, ACE2, C1GALT1C1, PYM1, CDV3, NAA10, GRB2, C1GALT1, FAU, TLR1, PARD6B, CRYL1, SERPINB6, SLC7A2, ARPIN, CD74, HUWE1, PODXL, CNN2, CASP8, PLXNB3, BOLA2, GUSB, TMX4, LGALS3, CNTFR, ITPR1, SRP9, TMEM87B, RBBP9, ADGRG6, SHISAL2B, TNFRSF1A, SEC23A, KLK6, MTMR1, ZC3H15, STEAP4, NTPCR, GOLPH3L, SH3GL1, ACBD5, ARL8A, VPS37A, PAFAH2, MOB1A, MATN3, RRAGC, NUDT19, CHMP1A, MRAS, TTC9C, GGCT, TPP1, APRT, CTNNA1, AZGP1, TTC39B, THEM6, LEFTY2, C8A, RHOD, CD58, NAGK, LARP1, SELENOI, HNRNPF, ATRN, BTN3A1, EIF3J, PRXL2B, PPCS, DCTN5, IGFBP2, ENAH, TOMM34, PSMD9, SNRPD1, TWF2, SLC1A1, STK3, CCL28, WDR37, GBF1, VKORC1, CYRIA, TPD52L1, NME3, KCNN4, TUBB3, F7, CHID1, NUCB1, CD151, HLA-DRB5, SPINT1, HNRNPH3, RSU1, EPHX2, MCOLN3, ZFYVE21, AGR2, DNPH1, C2CD5, ALDH1A1, POFUT1, LYPLA2, TUSC2, CSNK1G2, ENOPH1, LASP1, LPIN2, ST14, MAN2A1, RNF7, RAB12, HRNR, MGAT1, DNAJB1, FABP7, MINDY1, HEXB, GUK1, NUDCD1, EPHX4, ALDH1A3, CDC42SE1, PCMT1, ATP8B1, ANGPTL4, CDS2, ACY1, KDELR3, PIP4K2A, EFNB2, CAST, ECH1, GATD3, GNA15, XRCC5, MMGT1, NIPAL2, PSAP, CLDN23, TPM4, WIPI1, CLTA, CLDN3, TFG, F5, GPRC5B, HPCAL1, LPO, CD59, FAM3C, CKAP4, PLCG2, HBB, FN3KRP, REEP6, LIN7C, RAD23B, PLS1, FTL, CPNE1, KPNA1, ACYP2, DEGS1, RPL36A, RIMOC1, SIAE, TAOK3, C4BPA, LAMB2, PPP3CA, DDAH2, CHMP2B, RAC2, G6PD, MAPK13, OSTF1, MBOAT7, ZDHHC3, ALG6, GMPR2, LSM2, C11orf52, CHI3L1, PCYT2, HP, SBSN, GSK3B, GALK2, CLCA4, ALPL, GYS1, TAP2, DAP, GCLC, CYBC1, PDGFC, PPT1, ARMC1, MUC4, GPT, EXOC4, RASAL1, EML2, PIR, TRAPPC2, ESYT2, CHMP6, CD33, PITHD1, ADGRG1, CARHSP1, HYCC1, TMEM120A, SNX9, PTDSS2, SLC13A2, NUBP2, HDAC6, MARCKSL1, STK11, PSMF1, SYT7, VPS4A, MYADM, SNX8, BST2, MAP2K3, CFL2, S100A14, UBA6, RAE1, PTPN11, PCK2, CTSS, TEX264, PLBD1, PI4KA, PROM1, BID, TTC1, TRIP4, ABCD1

Column: fmolb-10-1259047.nxml--Gene_symbol
Caption: absolute and MFG-normalized differences between sample types, both MFGM-enriched and cytoplasmic, are listed in **Table 2**  Most differentially abundant proteins in human MFG and MFGM samplesEnrichmentMFGM-enrichedXDHPLIN2LALBAEEF1A1CIDEAABCG2CYB5AS100A1TLR2CytoplasmicLTFCSN3ENO1RALBCA6GAPDHCDC42CELRAP1B
Genes (20): RAB1A, RAB18, CSN1S1, CD36, LALBA, LTF, PLIN3, CIDEA, FABP3, RAP1B, BTN1A1, XDH, SAR1A, GLIPR2, CSN3, EEF1A1, CA6, MFGE8, PLIN2, ACTG1

Column: fmolb-10-1259047.nxml--A_Absolute_differences
Genes (18): LALBA, CIDEA, PLIN2, RALB, CA6, EEF1A1, TLR2, CYB5A, CEL, CDC42, ABCG2, S100A1, LTF, RAP1B, GAPDH, ENO1, CSN3, XDH
